Gene lists read by software from the paper's tables and supplementary files (Rummagene). Names were converted to human gene symbols, whatever the organism studied; row order is not kept.

Genes (1864): AAK1, ABCA1, ABHD17A, ABHD2, ABHD5, ABI3, ABRACL, ACADVL, ACAP2, ACER3, ACIN1, ACLY, ACOX1, ACTB, ACTG1, ACTR10, ACTR2, ACTR3, ADA2, ADAM8, ADAM9, ADAP2, ADAR, ADD1, ADD3, ADGRE2, ADGRE5, ADISSP, ADM, ADRM1, ADSS2, AFF1, AGFG1, AGO2, AGO4, AHCYL1, AHNAK, AHR, AHSA1, AIP, AK2, AKAP13, AKAP9, AKIRIN2, AKNA, AKR1A1, ALDH1A1, ALDH2, ALDOA, ALOX5, ALPK1, ALYREF, ANAPC15, ANAPC5, ANKFY1, ANKIB1, ANKLE2, ANKRD13D, ANKRD17, ANKRD44, ANO6, ANP32A, ANPEP, ANXA4, ANXA5, AOAH, AP1S2, AP3D1, APAF1, APBB1IP, APEX1, APOBEC3A, APOBR, APOL3, APOL6, AQP9, ARAP1, AREG, ARF1, ARF6, ARGLU1, ARHGAP17, ARHGAP21, ARHGAP24, ARHGAP30, ARHGAP9, ARHGDIA, ARHGEF1, ARHGEF10L, ARHGEF40, ARHGEF6, ARID1A, ARID1B, ARID3A, ARL2BP, ARL4C, ARL5A, ARL6IP5, ARL8A, ARPC1A, ARPC5, ARPC5L, ARRB2, ARRDC1, ARRDC3, ARRDC4, ASB8, ASGR1, ASGR2, ASH1L, ASPH, ASXL2, ATF4, ATF7, ATF7IP, ATG16L2, ATG3, ATG4B, ATG7, ATM, ATOSB, ATP13A3, ATP2B1, ATP2B4, ATP5F1A, ATP5F1B, ATP5F1C, ATP5F1E, ATP5IF1, ATP5ME, ATP6V0B, ATP6V0C, ATP6V0E1, ATP6V1A, ATP6V1B2, ATP6V1C1, ATP6V1D, ATR, ATRX, ATXN2, AVPI1, AZI2, B3GNT5, B4GALT1, BACH1, BAIAP2, BASP1, BAZ1A, BAZ1B, BAZ2B, BBLN, BCAP31, BCL11A, BCL2A1, BCL3, BCL6, BCL7B, BCL7C, BDP1, BEST1, BICD2, BID, BIN1, BIN2, BIRC6, BLOC1S1, BLTP1, BLTP2, BLVRB, BMP2K, BNIP3L, BPTF, BRD3, BRD7, BRI3, BST2, BTF3L4, BTG1, BTG2, BTK, BTN3A2, BUD31, BZW1, C11orf21, C14orf119, C1orf122, C1orf162, C3AR1, C5AR1, C9orf72, CABIN1, CACNA2D3, CALCOCO1, CALCOCO2, CALHM6, CALM2, CALM3, CAMK1, CAMSAP1, CANX, CAP1, CAPNS1, CAPRIN1, CAPZA1, CAPZB, CARD16, CARD19, CARD8, CARD9, CARS2, CASP1, CASP10, CASP4, CASP8, CAT, CAVIN2, CBFA2T3, CBR1, CBX1, CBX6, CCAR1, CCDC69, CCDC71L, CCDC85B, CCDC88B, CCDC88C, CCL2, CCL3, CCL3L1, CCL5, CCL7, CCND3, CCNDBP1, CCNL1, CCNY, CCPG1, CCR1, CCR2, CCRL2, CCT2, CCT5, CCT8, CD14, CD151, CD164, CD244, CD300C, CD300E, CD300LF, CD302, CD33, CD36, CD37, CD4, CD46, CD48, CD52, CD63, CD68, CD74, CD81, CD82, CD83, CD9, CD99, CDA, CDC42EP2, CDC42EP3, CDC42SE1, CDK2AP2, CDK5RAP3, CDK9, CDKN2D, CDV3, CEBPB, CEBPD, CELF1, CELF2, CEP170, CEP350, CEPT1, CFL1, CFLAR, CHD2, CHD7, CHKA, CHLSN, CHMP4A, CHMP4B, CHMP5, CHMP7, CHP1, CHST2, CIAO2A, CIC, CIDEB, CIITA, CIRBP, CKAP4, CKAP5, CLCN7, CLEC12A, CLEC4A, CLEC4D, CLEC4E, CLEC7A, CLIC1, CLK1, CLNS1A, CLU, CMC1, CMPK2, CMTM7, CNBP, CNDP2, CNN2, CNPY3, CNTRL, COA3, COA4, COG3, COMMD3, COPA, COPB2, COPE, COPS5, COPS7A, COQ2, CORO1A, COTL1, COX6A1, COX6B1, COX6C, COX7B, COX8A, COXFA4, COXFA4L3, CPD, CPM, CPNE3, CPNE8, CPPED1, CPSF2, CREB1, CREB5, CREBL2, CREBZF, CREM, CRIP1, CRLF3, CRLS1, CRTAP, CRYBG1, CRYBG3, CSF2RB, CSF3R, CSK, CSNK1A1, CSNK2B, CTDNEP1, CTDSP1, CTNNB1, CTNND1, CTSA, CTSB, CTSD, CTSH, CTSL, CTSS, CUL4A, CUTA, CWC25, CX3CR1, CXCL16, CXCL2, CXCL8, CXCR4, CXXC5, CYB561D2, CYB5R3, CYBA, CYBB, CYBC1, CYP27A1, CYSLTR1, CYTH4, DAPK1, DAPP1, DCAF12, DCAF7, DCAF8, DCK, DCP2, DDA1, DDAH2, DDB1, DDIT3, DDIT4, DDX1, DDX17, DDX23, DDX3Y, DDX46, DDX5, DDX60, DDX60L, DEDD2, DEF6, DENND10, DENND1A, DENND3, DENND4B, DENND5A, DGCR2, DGKZ, DGLUCY, DHPS, DHRS4, DIAPH1, DICER1, DIP2A, DMXL2, DNAJA1, DNAJB1, DNAJB6, DNAJC13, DNAJC5, DNMT1, DOCK10, DOCK11, DOCK2, DOCK8, DOT1L, DPEP2, DPM3, DPY30, DPYD, DPYSL2, DR1, DRAM1, DRAP1, DSE, DTX3L, DUSP1, DUSP22, DUT, DYNC1I2, DYNLL1, DYNLT1, EAF1, ECH1, ECHDC1, EDEM3, EEA1, EEF1A1, EFCAB14, EFHD2, EGR1, EHBP1L1, EHD1, EHD4, EHMT1, EIF2A, EIF2AK2, EIF2B1, EIF2S2, EIF2S3, EIF3A, EIF3E, EIF3L, EIF3M, EIF4A2, EIF4EBP1, EIF4G3, EIF5, EIF5A, EIF5B, ELOB, ELOC, EMD, EMILIN2, EML4, EMP1, EMP3, ENO1, ENO3, ENTPD1, ENY2, EPB41, EPB41L3, EPN1, EPRS1, EPS15, EPSTI1, ERBIN, ERCC5, EREG, ERF, ERH, ERICH1, ESD, ETF1, ETS2, ETV6, EVA1B, EVI2A, EVI5, EXOC6, EXOSC5, EZR, F13A1, F5, FABP5, FAM107B, FAM111A, FAM120A, FAM133B, FAM20A, FAM20C, FAM32A, FAM53B, FAM78A, FARSA, FAU, FBH1, FBL, FBP1, FBRS, FBRSL1, FBXL5, FBXO9, FCGR2A, FES, FEZ2, FGD2, FGD3, FGD4, FGFRL1, FGL2, FGR, FIG4, FKBP15, FKBP1A, FKBP5, FKBP8, FLI1, FLNA, FMNL1, FOS, FOSB, FOSL2, FOXN2, FOXO1, FOXP1, FPGS, FRY, FRYL, FTH1, FTL, FUNDC2, FURIN, FYB1, FYN, FYRD1, G0S2, G3BP1, GAB2, GAB3, GABARAPL2, GABBR1, GADD45B, GAPDH, GAPT, GAPVD1, GASK1B, GATAD1, GATAD2A, GBP1, GBP4, GBP5, GCA, GCH1, GDI2, GFOD1, GGA1, GGA2, GID8, GIGYF2, GIMAP1, GIMAP2, GIMAP4, GIMAP5, GIMAP6, GIMAP7, GIMAP8, GIT2, GK5, GLG1, GLIPR1, GLRX, GLUL, GNA12, GNA13, GNA15, GNAS, GNB4, GNG10, GNG11, GNG5, GOLGA7, GOPC, GP1BB, GPAT3, GPBAR1, GPR183, GPR35, GPRIN3, GPX4, GRK3, GRK6, GRN, GRSF1, GSAP, GSDMD, GSN, GSPT1, GSR, GSTO1, GTF2H5, GTF2I, GUK1, GUSB, GYPC, H1-0, H1-10, H1-2, H1-3, H1-4, H2AC20, H2AC25, H2AJ, H2AZ1, H3-3B, H4C3, HACD4, HADHA, HAVCR2, HCFC1R1, HCK, HCLS1, HCST, HDAC2, HDAC7, HDAC9, HDHD5, HEBP2, HELZ, HERC3, HERC5, HERPUD1, HEXA, HEXIM1, HGS, HIF1A, HIGD2A, HIKESHI, HINT1, HIPK1, HIPK2, HIPK3, HK1, HK2, HK3, HLA-DPA1, HLA-DPB1, HLA-DQB1, HLA-DRA, HLA-E, HMBOX1, HMGA1, HMGB2, HMGB3, HMGN2, HMGN3, HMGXB3, HMOX1, HNRNPA2B1, HNRNPA3, HNRNPF, HNRNPH1, HNRNPK, HNRNPU, HNRNPUL2, HOOK2, HOOK3, HPCAL1, HRH2, HSBP1, HSD17B11, HSD17B4, HSH2D, HSP90AA1, HSP90AB1, HSP90B1, HSPA1A, HSPA8, HSPB1, HSPBAP1, HSPD1, HSPE1, HTT, HVCN1, ICAM1, ICAM3, ID2, IDH1, IER2, IER3, IER5, IER5L, IFFO1, IFI16, IFI27L2, IFI35, IFI44, IFI44L, IFI6, IFIH1, IFIT2, IFIT3, IFITM10, IFITM2, IFITM3, IFNAR2, IFNGR2, IGFBP7, IGSF6, IK, IKBIP, IKZF1, IL10RA, IL13RA1, IL17RA, IL1B, IL1R1, IL1RAP, IL6ST, ILK, IMP3, INPP4A, INPP5D, INSIG1, INTS3, IPCEF1, IPO7, IQGAP1, IQGAP2, IQSEC1, IRAG2, IRAK1, IRAK3, IRF1, IRF2, IRF2BP2, IRF3, IRF5, IRF7, IRF9, IRS2, ISG15, ITFG2, ITGA4, ITGAL, ITGAX, ITGB1, ITPKB, ITPR1, ITPR2, ITSN2, JAK2, JAML, JARID2, JDP2, JPT1, JUNB, JUND, KANSL1, KBTBD2, KCMF1, KCNE3, KCNK6, KCNN4, KCTD12, KCTD20, KDM1B, KDM2A, KDM5B, KIAA0040, KIAA0319L, KIAA0513, KIAA0930, KIDINS220, KLF10, KLF13, KLF2, KLF3, KLF4, KLF6, KMT2A, KMT2B, KMT5A, KPNB1, KRCC1, KSR1, LAP3, LAPTM4A, LAPTM5, LARP4B, LARS1, LAT2, LBR, LCP2, LDHB, LEPROTL1, LFNG, LGALS1, LGALS2, LGALS3, LHFPL2, LILRA1, LILRB1, LILRB3, LITAF, LMBRD1, LMNA, LMNB1, LMO2, LMTK1, LNPEP, LONP2, LPAR6, LPXN, LRP1, LRPPRC, LRRC25, LRRC58, LRRC8D, LRRK1, LRRK2, LSP1, LUC7L3, LY6E, LYL1, LYSMD2, LYST, LYZ, MACF1, MAFB, MAML1, MAN1A1, MAP1LC3B, MAP1S, MAP3K11, MAP3K14, MAP3K3, MAP3K5, MAP3K8, MAP4, MAP4K3, MAP7D1, MAPK1, MAPK1IP1L, MAPK6, MAPKAPK2, MAPKAPK3, MARCHF1, MARCHF2, MARCKS, MARCKSL1, MAST3, MAT2A, MAT2B, MAVS, MBD2, MBD4, MBNL1, MBOAT1, MBP, MCL1, MCM3AP, MCMBP, MCTP1, MCUB, MDH1, MDM4, ME2, MECP2, MEF2C, MEF2D, MEFV, MEGF9, METRNL, MFSD1, MFSD12, MGA, MGAT1, MGAT4A, MGAT4B, MGLL, MGST2, MIA3, MICAL2, MICU1, MID1IP1, MIDEAS, MIDN, MIS18BP1, MKNK1, MKNK2, MLKL, MLXIP, MMP24OS, MNDA, MOB1A, MOB1B, MOSPD2, MPEG1, MPHOSPH6, MPHOSPH8, MPP1, MPP7, MRPL12, MRPL18, MRPL20, MRPL23, MRPL27, MRPL34, MRPL54, MRPS14, MRPS34, MRPS5, MRTFA, MS4A6A, MS4A7, MSL1, MSL3, MSR1, MSRB1, MT-ATP6, MT-ATP8, MT-CO1, MT-CO3, MT-ND4, MT-ND4L, MT-ND6, MTARC1, MTCH1, MTIF3, MTMR11, MTMR14, MTPN, MTSS1, MX1, MX2, MXD3, MXRA7, MYCBP, MYCBP2, MYCL, MYD88, MYH9, MYL12A, MYL6, MYL9, MYO1G, MYO9B, MZT2A, MZT2B, N4BP2L2, NAA38, NAA50, NAB2, NACA, NADK, NAGK, NAIP, NAMPT, NAP1L1, NAPRT, NAPSA, NARS1, NASP, NBEAL1, NBPF10, NBPF14, NBPF19, NBPF26, NBR1, NCBP3, NCF1, NCF2, NCF4, NCOA2, NCOA3, NCOA4, NCOR1, NCOR2, NDST2, NDUFA1, NDUFA6, NDUFB10, NDUFB3, NDUFB5, NDUFB6, NDUFB8, NDUFB9, NDUFC2, NDUFS2, NECAP2, NECTIN2, NEDD4L, NEK4, NEK7, NEK9, NENF, NFAM1, NFATC2IP, NFE2, NFKBID, NFKBIZ, NHLRC3, NHSL2, NIBAN1, NIBAN2, NICOL1, NIN, NINJ1, NIPBL, NIPSNAP3A, NIT1, NLRC4, NLRP1, NLRP12, NLRP3, NMI, NOCT, NOLC1, NONO, NOP56, NOSIP, NOTCH2, NPM1, NR1H2, NR4A1, NR4A2, NRBP1, NRDC, NRG1, NRGN, NRIP1, NSD1, NSF, NSL1, NSUN2, NSUN5, NUB1, NUCLEOLIN, NUDT16, NUMA1, NUP214, NUP50, NXT1, OAS1, OAS2, OAS3, OAZ2, OCIAD1, ODC1, OGDH, OGFR, OGFRL1, OGT, ORMDL1, OSBPL8, OSCAR, OSTC, OSTF1, OTULINL, OXR1, P2RX1, P2RX4, P2RX7, P2RY13, P2RY8, PA2G4, PABPC1, PABPN1, PADI2, PADI4, PAGR1, PAIP2, PAK1, PAK2, PARK7, PARP1, PARP10, PARP12, PARP14, PARP4, PARP8, PARP9, PARVG, PBRM1, PCF11, PCIF1, PCMT1, PCMTD1, PDCD4, PDCD6, PDCD6IP, PDE4A, PDK4, PDLIM7, PDS5A, PDXK, PEA15, PECAM1, PELI1, PET100, PEX16, PF4, PFDN1, PFDN5, PFKFB3, PFKFB4, PGAM1, PGP, PGPEP1, PHACTR1, PHACTR2, PHC2, PHF11, PHF14, PHF20, PHF20L1, PHF21A, PHF3, PHKB, PHLDA1, PHYKPL, PI4K2A, PI4KA, PIAS1, PID1, PIH1D1, PIK3AP1, PIK3CD, PIK3R1, PIK3R5, PILRA, PIM3, PIP4P2, PJA2, PKM, PLAUR, PLBD1, PLCB1, PLCB2, PLD3, PLEK, PLEKHM1, PLEKHM2, PLEKHO1, PLEKHO2, PLIN2, PLIN3, PLK3, PLP2, PLPBP, PLSCR1, PLXDC2, PLXNC1, PMAIP1, PNISR, PNN, PNPLA6, PNRC1, POLE3, POLE4, POLK, POLR2J3, POLR2L, POU2F2, PPARG, PPBP, PPDPF, PPIF, PPIP5K2, PPM1F, PPM1G, PPP1CC, PPP1R12A, PPP1R14B, PPP1R21, PPP1R35, PPP1R9B, PPP2R2D, PPP2R5A, PPP4C, PPP4R3B, PPT1, PRAM1, PRDM2, PRDX1, PRDX3, PRKAR1A, PRKCB, PRKCD, PRKDC, PRKX, PRMT2, PRNP, PRP4K, PRPF38A, PRPF38B, PRPF8, PRR7, PRRC2A, PRRC2C, PSD4, PSMA4, PSMA6, PSMB3, PSMB6, PSMB8, PSMB9, PSMC6, PSMD12, PSME2, PSME3IP1, PSTPIP2, PTBP3, PTCD3, PTEN, PTGER2, PTGS2, PTK2B, PTMA, PTP4A2, PTPN1, PTPN18, PTPN6, PTPN7, PTPRC, PTPRE, PTPRJ, PUM1, PUM2, PWWP2A, PXN, PYCR2, PYGL, QKI, QSER1, QSOX1, R3HDM4, RAB10, RAB11FIP1, RAB11FIP4, RAB20, RAB22A, RAB24, RAB27A, RAB32, RAB34, RAB3D, RAB43, RAB4B, RAB5B, RAB8A, RABGAP1L, RABGEF1, RAD21, RAD50, RALB, RALGAPA2, RAN, RAP2B, RAPGEF1, RAPH1, RARA, RASA4, RASGEF1B, RASSF1, RASSF3, RASSF4, RB1, RBBP4, RBBP5, RBL2, RBM25, RBM26, RBM3, RBM39, RBM5, RBM6, RBM8A, RBMS1, RBMX, RBP7, RBPJ, RCBTB2, RCOR1, RCSD1, REEP5, REL, RELT, RERE, RESF1, RFLNB, RFX2, RGCC, RGS10, RGS14, RGS18, RGS19, RGS2, RHEB, RHOB, RHOC, RHOT1, RHOU, RIGI, RIOK3, RIPOR2, RIT1, RNASE2, RNASE6, RNASEH2B, RNASET2, RNF11, RNF114, RNF125, RNF135, RNF145, RNF146, RNF149, RNF20, RNF213, RNF216, RNF44, RNF7, RNPC3, ROGDI, ROMO1, RPAP3, RPL10A, RPL13A, RPL17, RPL23A, RPL31, RPL36, RPL36AL, RPL37A, RPL4, RPL41, RPN1, RPS10, RPS15, RPS20, RPS21, RPS26, RPS27, RPS28, RPS29, RPS4Y1, RPS6KA3, RPS6KA4, RPS9, RREB1, RSBN1L, RSL1D1, RSRP1, RTN1, RTN3, RTN4, RUFY1, RUNX1, RYBP, S100A10, S100A11, S100A4, S100A6, S100A8, S100PBP, S100Z, S1PR3, SAMD9, SAMD9L, SAMHD1, SAMSN1, SAP30BP, SAR1A, SARAF, SASH3, SCAF11, SCAMP3, SCAND1, SCIMP, SCLT1, SCO2, SDAD1, SDC2, SDC4, SDCCAG8, SDF4, SDHD, SEC22B, SEC23B, SEC31A, SEC62, SELENOH, SELENOW, SELL, SELPLG, SENP6, SEPTIN1, SERBP1, SERF2, SERINC3, SERPINA1, SERPINB6, SERPINB9, SERTAD1, SETD2, SETX, SF3A3, SF3B1, SF3B2, SF3B3, SFMBT2, SFT2D1, SGK1, SGK3, SGTA, SH2B2, SH2D3C, SH3BGRL3, SH3BP5, SH3GL1, SH3KBP1, SHISA5, SHTN1, SIGLEC1, SIGLEC9, SIN3B, SIPA1, SIRPA, SIRPB1, SIRPB2, SKAP2, SKIC3, SKP1, SLA, SLC11A1, SLC16A6, SLC17A5, SLC24A4, SLC25A28, SLC25A3, SLC25A37, SLC25A40, SLC25A46, SLC25A6, SLC26A11, SLC27A3, SLC29A3, SLC30A1, SLC35A1, SLC38A10, SLC38A2, SLC3A2, SLC40A1, SLC43A2, SLC49A4, SLC5A3, SLC66A2, SLC6A6, SLC71A2, SLC7A5, SLC7A7, SLC8A1, SLC9D1, SLFN12, SLK, SLTM, SLU7, SMAD3, SMAP2, SMARCA2, SMARCA5, SMARCC1, SMARCC2, SMC1A, SMCHD1, SMCO4, SMIM14, SMIM3, SMOX, SMURF1, SNAP23, SND1, SNF8, SNN, SNRNP70, SNRPA1, SNRPB, SNX1, SNX10, SNX17, SNX18, SNX2, SNX20, SNX27, SNX8, SNX9, SOCS3, SOD2, SON, SORL1, SP1, SP100, SP110, SPAG9, SPARC, SPCS2, SPECC1, SPG11, SPG21, SPHK1, SPI1, SPIDR, SPN, SPOP, SPSB1, SPTLC2, SPTSSA, SQLE, SRA1, SRGN, SRP9, SRPK2, SRRM1, SRSF1, SRSF11, SRSF5, SRXN1, SSB, SSBP1, SSBP4, SSR1, SSR3, ST3GAL1, ST8SIA4, STAB1, STAG2, STAT1, STAT2, STAT3, STAT5B, STAT6, STEAP4, STING1, STK10, STK17A, STK38, STK38L, STK4, STK40, STRAP, STX11, STX16, STX17, STX1A, STX7, SUB1, SUCLG1, SUGT1, SULT1A1, SULT1B1, SUMO2, SUPT20H, SVIL, SWAP70, SYK, SYNC, SYNJ2, SZRD1, TAB2, TACC1, TACC3, TAF1, TAF10, TAF15, TAGAP, TAOK1, TAOK3, TAP1, TARDBP, TASOR, TBC1D9, TBCA, TBXAS1, TCF25, TCF7L2, TCHP, TEP1, TES, TET2, TFCP2, TFDP1, TFEC, TGFB1, TGIF1, THADA, THAP4, THBD, THBS1, THEMIS2, THOC2, THRA, THYN1, TIA1, TIAM1, TIMMDC1, TIMP1, TIMP2, TINF2, TIPE2, TK2, TKT, TLE3, TLE4, TLE5, TLNRD1, TLR5, TLR7, TLR8, TM6SF1, TM9SF2, TMA7, TMBIM4, TMCC3, TMED10, TMED5, TMEM123, TMEM127, TMEM131L, TMEM14C, TMEM154, TMEM158, TMEM165, TMEM176A, TMEM176B, TMEM179B, TMEM205, TMEM230, TMEM256, TMEM33, TMEM35B, TMEM50A, TMEM70, TMOD2, TMOD3, TMPO, TMSB10, TMT1A, TMX1, TNFAIP2, TNFAIP3, TNFAIP8, TNFRSF12A, TNFRSF1B, TNFSF10, TNFSF13B, TNNI2, TNNT1, TNPO3, TNRC18, TNRC6B, TOM1, TP53, TP53INP2, TPCN1, TPD52L2, TPM3, TPM4, TPPP3, TPR, TPT1, TRABD, TRAF3IP3, TRAFD1, TRANK1, TRAPPC11, TRAPPC8, TREM1, TRIM14, TRIM22, TRIM25, TRIM27, TRIM34, TRIM38, TRIM44, TRIM56, TRIOBP, TRMT1, TRMT112, TRMT6, TRPS1, TSC22D3, TSNAX, TSPO, TSPYL2, TTC1, TTC14, TTC17, TTC7A, TTYH3, TUBB6, TUBGCP3, TWF2, U2SURP, UBA3, UBA7, UBAC2, UBALD2, UBAP1, UBASH3B, UBC, UBE2D1, UBE2D2, UBE2G2, UBE2J1, UBE2J2, UBE2K, UBE2L6, UBE2M, UBE2R2, UBE3C, UBR2, UBTF, UBXN11, UBXN4, UFD1, UGP2, UHMK1, UPP1, UQCC2, UQCR11, UQCRC2, USF2, USO1, USP10, USP12, USP15, USP3, USP32, USP33, USP48, UTF1, UTP6, UTRN, UTS2, UTY, UVRAG, VAMP8, VAPA, VAT1, VAV1, VAV3, VCAN, VCL, VDAC3, VIM, VMP1, VOPP1, VPS13C, VPS29, VPS33A, VPS35, VPS36, VPS41, VPS45, VSIR, VSTM1, WAS, WASHC1, WASHC2C, WASHC4, WDFY2, WDFY3, WDR1, WIPI1, WNK1, WSB1, WSB2, WTAP, XAF1, XBP1, XPO1, XRCC5, XRN2, YLPM1, YME1L1, YPEL3, YPEL5, YWHAB, YWHAE, YWHAG, YWHAQ, ZBTB11, ZBTB16, ZBTB43, ZBTB7A, ZC3H13, ZC3HAV1, ZCCHC2, ZDHHC1, ZDHHC20, ZEB2, ZFAND2A, ZFAND3, ZFAND6, ZFHX3, ZFP36, ZFP36L1, ZFP36L2, ZFPM1, ZKSCAN1, ZMIZ1, ZMYM4, ZMYND8, ZNF106, ZNF148, ZNF207, ZNF217, ZNF267, ZNF331, ZNF33A, ZNF350, ZNF385A, ZNF410, ZNF511, ZNF518A, ZNF593, ZNF609, ZNF638, ZNF706, ZNF770, ZNF787, ZNG1B, ZRANB2, ZYX
Column: Table_4.xlsx-Sheet_1_-_Supplementary_Table_1-Unnamed_7
Caption: RHOB (Ras Homolog Family Member B), and MNDA (Myeloid Cell Nuclear Differentiation Antigen) ( **Supplementary Table 4**)  Click here for additional data file

Paper: PMC9996085
